Paper: PMC12903701
Source: Rummagene, which extracts columns of genes from supplementary tables. Genes are given as human symbols even where the study used another organism, and not in the table's order.

Column: 13005_2025_Article_571.nxml-Table_3-Gene
Genes (6): NGF, NOS2, FBN1, TNF, HLA-B, FGFR3
